Paper: PMC10539027
Source: Rummagene, which extracts columns of genes from supplementary tables. Genes are given as human symbols even where the study used another organism, and not in the table's order.

Column: v319.xml-Table_2-Cytokine
Genes (21): CCL8, CST5, DNER, TGFA, IL24, CCL4, CCL3, OSM, CD6, IL12B, AXIN1, TNFSF14, CXCL5, LIF, CX3CL1, CCL25, S100A12, TNFRSF11B, KITLG, HGF, IL15RA
